Source: Rummagene, which extracts columns of genes from supplementary tables. Genes are given as human symbols even where the study used another organism, and not in the table's order.

Genes (22): ADORA1 ATXN1 CD244 CEBPE CREB5 ELMO1 ERBB3 HSF2 IKZF3 IL18RAP IRF6 IRF7 IRGM NINJ2 NLRC5 PNKD PSD4 RETREG2 RGS14 RPS26 SLC12A7 TMEM259
Column: pgen.1010759.s024.xlsx-Sheet1-Unnamed_12
Caption: linked to a gene promoter or in a promoter site directly (Fig 4D and **S10 Table**)  Immune cell type and sub-type QTLs at fine-mapped variants.Credible set variants for complex immune traits and diseases that are caQTLs in one or more cell type, have PPA >0.01, and are located either in distal enhancers co-accessible with a gene promoter or in a gene promoter directly. For each fine-mapped variant we report caQTL results and co-accessible promoters in each cell type with significant caQTLs.(XLSX)  Click here for additional data file

Genes (262): ABCG4 ACSL6 ADCY9 AFF4 AGFG1 AHNAK ALDOA ANKRD33B ANKRD55 ANKRD6 ANTXR2 ANXA11 AP2A2 AP5B1 ARPC2 ATF7 ATP5MC2 ATXN1 AZI2 B3GAT3 B4GALT7 BACH2 BCL7C BCL9L BICDL1 BRSK2 C16orf54 C1QBP C1QTNF5 CALCOCO1 CARS2 CATSPER1 CBL CCDC30 CCDC77 CCDC88B CCR7 CD248 CDIP1 CENATAC CFAP119 CHRNE CKAP2L CMC1 CNTRL CORO1A CORO7 CPVL CREB5 CREBBP CS CSF2 CTSZ CXCR5 DAB2IP DAW1 DCTN6 DDX6 DENND3 DGKA DIP2A DMWD DNAJC14 DNAJC27 DNAJC5 DNMT3A DOC2A DUSP18 EIF4B ELMO1 EOMES ERBB2 ESYT1 ETS2 FADS3 FAM53B FBRS FBXL19 GLIS2 GLS2 GLTPD2 GMEB2 GOLGB1 GSN GSR GTF2E2 H2AX HAUS4 HINFP HMBS HORMAD2 HPSE HRAS IFT38 IKZF4 IL13 IL1R1 IL23A IL4 IL4R IL6ST ILDR1 IRF1 ITGAX ITPKA JMJD7 JPH4 KAT8 KCTD13 KIF3A KRT1 KRT73 KRT8 LAMB3 LEPROTL1 LHPP LIF LTK MAP3K7 MAZ MCAM MDN1 MGRN1 MINK1 MMP14 MORC2 MRFAP1 MTFP1 MTMR3 MVP MYRF NABP2 NDFIP1 NEK6 NGDN NIBAN1 NINJ2 NKD2 NLRX1 NMRAL1 NPBWR2 NR1D1 NUMA1 OSBP2 OSM P4HA2 PA2G4 PAN2 PCBP2 PCNT PDLIM4 PELP1 PHF19 PHKG2 PHLDB1 PHRF1 PNKD PNPLA2 PPIF PPP4C PRDM8 PRMT5 PRR14 PRR7 PRSS36 PRSS8 PTGER4 PTK2 PXN RABEP1 RARA RBM23 REM2 RGCC RGS14 RGS19 RIN1 RMDN3 RNF167 RNF2 RNF40 RNF7 RNH1 RPL37 RPL41 RPLP0 RRAGD S100B SAMD10 SCIMP SEC14L3 SEPHS2 SF3A1 SFI1 SLC17A9 SLC1A5 SLC22A17 SLC22A23 SLC25A36 SLC34A1 SLC37A4 SLC39A8 SLC45A4 SLC5A2 SLC6A12 SLC7A7 SLC7A8 SLC9B1 SMARCC2 SMARCE1 SOX4 SP1 SPATC1L SPNS2 SPRYD3 SPSB4 SPTBN5 SRCAP STAT2 STOM SUOX TALDO1 TAOK2 TBC1D10A TBC1D14 TBX6 TCEA2 TERT TGFB1I1 THRA TIMELESS TMBIM1 TMEM254 TNFSF11 TNIP1 TNS2 TOLLIP TOM1 TRAF3IP3 TTC33 TTLL4 UBALD1 UBE2D3 UBE2G1 UBXN1 UCKL1 UPK2 USP2 VPS11 WNK1 YPEL3 ZCCHC24 ZMIZ1 ZNF267 ZNF512B ZNF668 ZNF689 ZNF704 ZNF747 ZNF768 ZNF771 ZNG1B
Column: pgen.1010759.s024.xlsx-Sheet1-Unnamed_14

Genes (448): AHR AIRE ALX1 ALX3 ALX4 ARNT ARNT2 ARX ASCL2 ATF1 ATF2 ATF3 ATF6 ATF7 ATOH1 BACH1 BARX1 BARX2 BATF BATF3 BCL6 BCL6B BMAL1 BPTF BRCA1 CDC5L CDX1 CDX2 CEBPA CEBPB CEBPD CEBPE CEBPG CEBPZ CENPB CLOCK CPEB1 CREB1 CREB3 CREB5 CREM CRX CSTA CTCF CTCFL CUX1 CUX2 CXXC1 DBP DDIT3 DLX1 DLX2 DLX3 DLX4 DLX5 DLX6 DMBX1 DPRX DRGX DUXA E2F1 E2F2 E2F3 E2F4 E2F5 E2F6 E2F7 E2F8 E4F1 EBF1 EGR1 EGR2 EGR3 EGR4 EHF ELF1 ELF2 ELF3 ELF5 ELK1 ELK3 ELK4 EMX1 EMX2 EOMES EPAS1 ERF ERG ESR1 ESR2 ESRRA ESRRB ESRRG ESX1 ETS1 ETS2 ETV1 ETV3 ETV4 ETV5 ETV6 ETV7 EVX1 EVX2 FEV FIGLA FLI1 FOS FOSB FOSL1 FOSL2 FOXA1 FOXA2 FOXA3 FOXB1 FOXC1 FOXC2 FOXD1 FOXD2 FOXD3 FOXF1 FOXF2 FOXG1 FOXH1 FOXI1 FOXJ2 FOXJ3 FOXK1 FOXL1 FOXM1 FOXO1 FOXO3 FOXO4 FOXO6 FOXP2 FOXP3 FOXQ1 FUBP1 GABPA GATA1 GATA2 GATA3 GATA4 GATA5 GATA6 GBX1 GBX2 GCM1 GCM2 GFI1 GFI1B GLI1 GLI2 GLI3 GLIS1 GLIS2 GLIS3 GMEB2 GRHL1 GSC GSC2 GSX1 GSX2 HAND1 HBP1 HES1 HES5 HES7 HESX1 HEY1 HEY2 HIC1 HIC2 HIF1A HINFP HLF HLTF HMGA1 HMGA2 HMX1 HMX2 HMX3 HNF1A HNF1B HNF4A HNF4G HOMEZ HSF1 HSF2 HSF4 HSFY1 ID4 IKZF1 INSM1 IRF1 IRF2 IRF3 IRF4 IRF5 IRF7 IRF8 IRF9 IRX2 IRX3 ISL1 ISL2 ISX JDP2 JUN JUNB JUND KLF1 KLF12 KLF13 KLF14 KLF15 KLF16 KLF3 KLF4 KLF6 KLF8 LBX2 LEF1 LHX2 LHX3 LHX4 LHX6 LHX8 LHX9 LMX1A LMX1B MAF MAFA MAFB MAFF MAFG MAFK MAX MAZ MBD2 MECOM MECP2 MEF2A MEF2B MEF2C MEF2D MEIS1 MEIS2 MEIS3 MEOX1 MEOX2 MESP1 MITF MIXL1 MLX MNT MNX1 MSX1 MTF1 MYB MYC MYCN MYF6 MYOD1 MYOG MZF1 NANOG NEUROG2 NFAT5 NFE2 NFIA NFIC NFIL3 NFKB1 NFKB2 NFYA NFYB NFYC NOBOX NOTO NR0B1 NR1D1 NR1H2 NR1H4 NR1I2 NR1I3 NR2C1 NR2C2 NR2E1 NR2E3 NR2F6 NR3C1 NR3C2 NR4A1 NR4A2 NR4A3 NR5A2 NR6A1 NRF1 NRL OLIG1 OLIG2 OLIG3 ONECUT1 OTX1 OTX2 OVOL1 PAX1 PAX2 PAX3 PAX4 PAX5 PAX6 PAX7 PAX8 PBX1 PBX2 PBX3 PDX1 PITX1 PITX2 PITX3 PLAG1 PPARA PPARD PPARG PRDM1 PRDM4 PROP1 PROX1 PRRX1 PRRX2 PTF1A PURA RARA RARB RARG RAX RAX2 RBPJ REL RELB REST RFX1 RFX2 RFX3 RFX4 RFX5 RORA RORC RREB1 RUNX1 RUNX2 RUNX3 RXRA RXRB RXRG SCRT1 SCRT2 SHOX SHOX2 SMAD1 SMAD2 SMAD3 SMAD4 SNAI1 SNAI2 SOX1 SOX10 SOX11 SOX13 SOX15 SOX17 SOX18 SOX2 SOX21 SOX3 SOX4 SOX5 SOX7 SOX8 SOX9 SP1 SP2 SP3 SP4 SPDEF SPI1 SPIB SPIC SPZ1 SRF SRY STAT1 STAT2 STAT3 STAT4 STAT6 TAL1 TBP TBR1 TBX1 TBX15 TBX19 TBX2 TBX20 TBX21 TBX3 TBX4 TBX5 TCF12 TCF4 TCF7 TEAD1 TEAD3 TEAD4 TEF TFAP4 TFCP2 TFDP1 TFE3 TFEB TGIF1 TGIF2 THAP1 TLX1 TP53 TP73 USF1 USF2 VAX1 VAX2 VDR VENTX VSX1 VSX2 WT1 XBP1 ZBED1 ZBTB4 ZBTB6 ZEB1 ZFHX3 ZFX ZIC1 ZIC2 ZIC3 ZIC4
Column: pgen.1010759.s022.xlsx-Sheet1-S8_Table_Transcription_factor_motifs_enriched_in_immune_cell_type_caQTLs; pgen.1010759.s022.xlsx-Sheet1-Unnamed_10; pgen.1010759.s022.xlsx-Sheet1-Unnamed_20; pgen.1010759.s022.xlsx-Sheet1-Unnamed_30
Caption: and 86 motifs enriched for monocyte QTLs (FDR<0.05, one-tailed binomial test, Fig 2G and **S8 Table**)  Transcription factor motifs enriched in immune cell type caQTLs.List of TF motifs from the HOCOMOCO v.10 human database that were tested for enrichment in caQTLs with results of binomial test and cluster-specific TF gene expression from scRNA-seq.(XLSX)  Click here for additional data file

Genes (16): CD14 CD3D CD4 CD8A DNAI2 FOXP3 GATA1 GPR20 HLA-DRA IFNG IL1B KLRB1 PPY PTCRA TCL1A TNF
Column: pgen.1010759.s017.xlsx-Sheet1-S3_Table_Marker_Genes_references
Caption: on the chromatin accessibility patterns at known marker genes (Fig 1B, S1, S2 and **S3**)  Marker gene references.List of marker genes used to assign clusters to PBMC cell types and sub-types and corresponding references.(XLSX)  Click here for additional data file

Paper: PMC10298776
